Source: Rummagene, which extracts columns of genes from supplementary tables. Genes are given as human symbols even where the study used another organism, and not in the table's order.

Genes (8): AKAP9, CALM2, CASP2, CHUK, INPP5D, MYRIP, PEX5, SOD2
Column: 1750-9378-9-12.nxml--Protein_binding
Caption: Based on these predictions, we focused on BART6-**3**  Target genes of BART6-3p and their respective functionsAKAP9CALM2CD81CHUKCXCL12p80gp130INNPP5DMAPK12PTENNFKB1EPEX5PTPN7WT1

Genes (11): AKAP9, CALM2, CD81, CHUK, COIL, CXCL12, MAPK12, PEX5, PTEN, PTPN7, WT1
Column: 1750-9378-9-12.nxml--Target_genes
Caption: Based on these predictions, we focused on BART6-**3**  Target genes of BART6-3p and their respective functionsAKAP9CALM2CD81CHUKCXCL12p80gp130INNPP5DMAPK12PTENNFKB1EPEX5PTPN7WT1

Paper: PMC4005456
